Paper: PMC12335101 (part 1 of 2)
Source: Rummagene, which extracts columns of genes from supplementary tables. Genes are given as human symbols even where the study used another organism, and not in the table's order.

Column: 12575_2025_286_MOESM1_ESM.pdf-0-Apoptosis
Genes (30): APAF1, APPL1, ATF3, AR, ATF4, BAG3, AIFM1, AKT1, BAD, ARMC10, ATP2A3, ACVR1B, ABL1, ACKR3, ARL6IP5, AEN, AATF, ASAH2, ATM, AGT, ATP5IF1, ARRB2, AVP, AGTR2, ACVR1, ADORA1, ANXA6, ARHGEF2, ACAA2, ATP2A1

Column: 12575_2025_286_MOESM1_ESM.pdf-0-Apoptosis_1
Genes (30): CUL1, CSF2, CX3CR1, DAP, CYLD, CLU, CRADD, CTH, CSNK2A2, CUL5, CTSC, CUL2, CX3CL1, CUL3, CSNK2A1, CXCL12, COA8, DAP3, DAPK1, CYP1B1, CTNNA1, CUL4A, CREB3L1, CRH, DAPK2, CREB3, COL2A1, CRIP1, CTTN, DAB2IP

Column: 12575_2025_286_MOESM1_ESM.pdf-0-Apoptosis_2
Genes (30): HMGB2, HGF, HIP1, GNAI2, HIPK1, GPX1, HMOX1, HDAC1, HIC1, GSKIP, GSK3B, GFRAL, GGCT, GDNF, HNRNPK, HIP1R, GSK3A, HINT1, GZMB, GSTP1, HRAS, HERPUD1, GSDME, GHITM, HIPK2, GPER1, GCLM, GRINA, GNAI3, HIF1A

Column: 12575_2025_286_MOESM1_ESM.pdf-0-Apoptosis_3
Genes (19): MYBBP1A, MSH2, MSH6, MMP9, MUC1, MNT, MPV17L, MIF, MKNK2, NACC2, NANOS3, NBN, MSX1, MLLT11, MOAP1, FSTL1, MFF, MLH1, MUL1

Column: 12575_2025_286_MOESM1_ESM.pdf-0-Apoptosis_4
Genes (30): RET, PRKDC, RFFL, QARS1, RAF1, RELA, PRODH, RB1CC1, PSMD10, PRELID1, PTEN, PTTG1IP, PSME3, PTH, PTPMT1, PRDX2, PRKN, RACK1, PRKCD, PRKRA, RBCK1, RHOT1, PSEN1, PTPN1, PTGIS, PTPRC, PTPN2, RB1, PRKCA, PYCARD

Column: 12575_2025_286_MOESM1_ESM.pdf-0-Apoptosis_5
Genes (30): TM2D1, TICAM1, TMEM161A, TIMP3, TFDP2, TIMM50, TMC8, TFPT, TLR3, TICAM2, TNFRSF10B, THBS1, TLR4, TFDP1, TNFRSF10C, TMEM117, TMBIM6, TGFB2, TMBIM1, TGFB1, TMEM102, TGFBR1, TNF, TMEM14A, TNFAIP3, TCF7L2, TNFRSF10A, TERT, TNFRSF12A, TMEM109

Column: 12575_2025_286_MOESM1_ESM.pdf-0-Apoptosis_6
Genes (30): CCND1, GADD45A, CDKN1B, DPYD, DCN, DNAJC3, GADD45B, F2R, EREG, CREBBP, GPX3, CDK2, CD69, CTNNB1, CDC25B, CCND2, EGR3, GNA15, GPX4, F2, ETF1, DFFA, FDXR, ENO2, ERBB2, EBP, CD2, GCH1, FEZ1, EMP1

Column: 12575_2025_286_MOESM1_ESM.pdf-0-Apoptosis_7
Genes (30): PRKAR2A, PIK3R3, IRAK1, IL1R1, IRAK3, PIK3R5, MAP3K14, IL3RA, MYD88, IRAK2, IRAK4, PPP3R2, PRKAR2B, NFKBIA, PIK3CA, PIK3CB, PRKACG, PPP3CA, IL1RAP, PPP3CB, PIK3CD, NTRK1, PRKACA, IL3, PRKACB, PIK3CG, PRKAR1B, PRKAR1A, PIK3R2, NFKB1

Column: 12575_2025_286_MOESM1_ESM.pdf-0-Apoptosis_8
Genes (24): PSMD13, PSMD3, PSME1, UBA52, PSMD14, UBC, PSME4, STAT3, STK26, VIM, PSMD8, PSMD9, PSMF1, UNC5A, PSMD4, TJP2, PSMD2, RPS27A, PSMD7, PSME2, TJP1, SEM1, PSMD5, PSMD6

Column: 12575_2025_286_MOESM1_ESM.pdf-0-Pyroptosis
Genes (30): CHMP2B, GPX4, CASP4, CASP1, CHMP7, GZMB, GSDMC, CHMP4B, BAK1, IL1A, HMGB1, IL1B, CASP9, CASP5, GSDME, CYCS, GSDMB, CHMP6, IL18, CHMP2A, CASP3, ELANE, CASP6, IRF1, CHMP3, GSDMD, CHMP4C, BAX, CASP8, CHMP4A

Column: 12575_2025_286_MOESM1_ESM.pdf-0-Ferroptosis
Genes (30): ACACA, AKR1C3, ACSL3, ALOX12, CHAC1, CRYAB, ABCC1, CS, ACSL1, ALOX5, ACSL6, CBS, BACH1, ATG5, CYBB, ALOX15, ACSL5, DPP4, ATG7, AIFM2, AKR1C2, CD44, ATP5MC3, ACSL4, CISD1, ACO1, CARS1, ACSF2, CP, AKR1C1

Column: 12575_2025_286_MOESM1_ESM.pdf-1-BAG5
Genes (32): BMP5, BCL2L10, BBC3, BDNF, BMPR1B, BCAP31, BDKRB2, BCL2A1, BCLAF1, BCL3, BLOC1S2, BCL2L11, BCL2L2, BECN1, BAX, BNIP3L, BCL2L12, BID, BCL10, BNIP3, BRCA2, BAK1, BMP4, BIK, BCL2L1, BMF, BCL2, BIRC6, BRCA1, BAG6, BOK, BCL2L14

Column: 12575_2025_286_MOESM1_ESM.pdf-1-DAPK3
Genes (32): DDIAS, DAPL1, DIDO1, DDX5, DNAJA1, DDX3X, ERBB3, EDA2R, EIF2AK3, DDIT3, E2F2, DCC, DAXX, DYRK2, DIABLO, EP300, DPF2, E2F1, EPHA2, DNM1L, DNAJC10, DEDD, ENO1, DELE1, DDIT4, DDX47, EPO, DEPTOR, DEDD2, ERCC6, ELL3, DBH

Column: 12575_2025_286_MOESM1_ESM.pdf-1-HRK
Genes (32): HTRA2, INCA1, HSPA1A, IL1A, ING5, IL7, IL6R, IL33, IL20RA, IFI27L1, HYAL2, IFI16, ING2, IFI6, IL19, IGF1, IKBKE, IFNG, INHBB, IL1B, HYOU1, HTT, HSPB1, IFI27, HSPA1B, IFNB1, IFI27L2, IL12A, IL2, INHBA, ICAM1, IL4

Column: 12575_2025_286_MOESM1_ESM.pdf-1-NCK1
Genes (32): NUPR1, NFE2L2, NOC2L, PDCD10, NGFR, NOL3, NCK2, P2RX7, NDUFA13, PDCD5, OPA1, NLE1, PARK7, NOG, NGF, P2RX4, PAK5, NMT1, PARP1, NFATC4, PCGF2, NOS3, NDUFS3, PAK2, NR4A2, NKX3-1, NONO, NME5, PAWR, PARP2, NOX1, P4HB

Column: 12575_2025_286_MOESM1_ESM.pdf-1-RHOT2
Genes (32): RNF186, SELENOK, RIPK1, RPS3, SERINC3, SERPINE1, RTKN2, SCN2A, RPS7, SFRP2, S100A8, RTL10, SGMS1, RPL26, RPL11, RPS27L, RNF183, RIPK3, SFPQ, SEPTIN4, S100A9, RNF41, SFRP1, SENP1, SELENOS, SCRT2, RRP8, SGPL1, SCG2, SFN, RPS6KB1, RNF34

Column: 12575_2025_286_MOESM1_ESM.pdf-1-TNFRSF1A
Genes (32): TOPORS, UACA, USP28, TRIM32, TPD52L1, TP53BP2, UMOD, UBE2K, UBQLN1, TNFRSF25, TXNDC12, TRIB3, TRAP1, URI1, TP53, TRAF7, TP73, UBE4B, TYROBP, TRAF2, TPT1, UBB, UNC5B, TNFRSF1B, USP47, TRIM39, TP63, TNFSF10, TRAF1, TRIAP1, TRADD, TNFSF12

Column: 12575_2025_286_MOESM1_ESM.pdf-1-GSN
Genes (32): MGMT, PDGFRB, IL6, NEDD9, ISG20, PPP2R5B, LEF1, PPT1, IER3, IL18, PDCD4, PAK1, GSTM1, IFNGR1, IGFBP6, PLPPR4, NEFH, GUCY2D, H1-0, LMNA, PRF1, MMP2, GSR, PSEN2, PLCB2, RARA, IFITM3, PLAT, PTK2, IGF2R, IRF1, LUM

Column: 12575_2025_286_MOESM1_ESM.pdf-1-PRKX
Genes (32): H1-5, LMNB1, DYNLL1, C1QBP, DSG2, HMGB1, CDKN2A, ARHGAP10, H1-1, FNTA, DSG3, DYNLL2, H1-2, DSG1, TNFRSF10D, CDH1, H1-3, ACIN1, BMX, DSP, GAS2, CLSPN, CARD8, AVEN, KPNA1, H1-4, KPNB1, MAGED1, APC, GSDMD, APIP, DBNL

Column: 12575_2025_286_MOESM1_ESM.pdf-1-IRF2
Genes (20): NLRP1, NLRC4, TIRAP, PYCARD, NOD1, TP63, NOD2, PLCG1, GSDMA, IL6, AIM2, PRKACA, NLRP7, NLRP2, NLRP3, SCAF11, NLRP6, PJVK, TP53, TNF

Column: 12575_2025_286_MOESM1_ESM.pdf-1-EMC2
Genes (31): HSBP1, GPX4, KEAP1, LPCAT3, MAP1LC3B, MAP1LC3A, HSPB1, IREB2, FDFT1, NFS1, NQO1, MT1G, GLS2, NFE2L2, OTUB1, FTL, NOX1, FTH1, FTMT, FANCD2, FADS2, GOT1, PCBP1, HMOX1, NCOA4, MAP1LC3C, GCLC, HMGCR, GSS, G6PD, GCLM

Column: 12575_2025_286_MOESM1_ESM.pdf-2-BRSK2
Genes (32): CDIP1, BTK, CD3E, CASP3, CASP10, CD74, CASP12, CAAP1, CDKN2D, CEBPB, CD5, CDKN1A, CD27, CHCHD10, CFLAR, CASP5, CAV1, CD70, CD24, CASP8AP2, CCK, CHAC1, CASP1, CASP4, CD28, CD38, CASP9, CD14, CCAR2, CD44, CASP2, CASP8

Column: 12575_2025_286_MOESM1_ESM.pdf-2-ERN1
Genes (32): FAM162A, FGFR3, FEM1B, FAIM2, FGA, FIS1, FASLG, FASTK, EYA2, EYA4, G0S2, FBXW7, ERP29, FZD9, FXN, ERN2, FGB, FGF10, FBH1, FIGNL1, FGFR1, FAF1, FYN, EYA3, ERO1A, FAS, FHIT, FADD, FAIM, EYA1, FNIP2, FGG

Column: 12575_2025_286_MOESM1_ESM.pdf-2-INS
Genes (32): MARCHF7, IVNS1ABP, KDM1A, MAPK9, MAEL, LTBR, JUN, ITPRIP, ITGAV, KRT8, MAZ, MAPK8IP2, MAPK7, ITGA6, ITPR1, LGALS3, LY96, MAPK8IP1, KITLG, MAP3K5, LRRK2, MAP2K5, KRT18, MAGEA3, JMY, MAPK8, ITGAM, LGALS12, MADD, LCK, JAK2, ITM2C

Column: 12575_2025_286_MOESM1_ESM.pdf-2-PDCD6
Genes (32): PIAS4, PIDD1, PPP1R13B, PPP1R15A, PDK1, POU4F1, PLEKHF1, PPIA, PDIA3, PLAUR, PPIF, PIK3R1, POLB, PPM1F, PLSCR3, PDPK1, POU4F2, PHIP, PDK2, PHLDA3, PLAGL2, PPP1CA, PMAIP1, PEA15, PELI3, PIH1D1, PINK1, PERP, PPARD, PML, PF4, PDX1

Column: 12575_2025_286_MOESM1_ESM.pdf-2-SGPP1
Genes (31): SRC, SMAD3, SH3RF1, SHH, SIAH2, SOD1, SIRT1, SOD2, STRADB, STK25, STX4, STK24, SLC25A5, SNW1, SRPX, SLC35F6, SNAI2, SST, STK11, NHERF1, STK3, STK4, SIAH1, SHISA5, SNAI1, SKIL, SORT1, SIVA1, SP100, STYXL1, SSTR3

Column: 12575_2025_286_MOESM1_ESM.pdf-2-VDAC2
Genes (32): YWHAZ, YAP1, VNN1, BMP2, ZDHHC3, ZNF622, ZSWIM2, YWHAE, AVPR1A, ZNF205, ADD1, AIFM3, YWHAG, BTG3, ZMYND11, APP, ANKH, YBX3, ZNF385A, WNT4, YWHAQ, BTG2, XBP1, ZC3HC1, YWHAB, ANXA1, BGN, WWOX, WDR35, ZNF385B, BIRC3, YWHAH

Column: 12575_2025_286_MOESM1_ESM.pdf-2-RETSAT
Genes (32): SQSTM1, SPTAN1, AKT3, TOP2A, TIMP2, SATB1, SC5D, SLC20A1, TAP1, XIAP, RNASEL, CHUK, DFFB, SAT1, ROCK1, TSPO, TGFBR3, SMAD7, CHP2, TXNIP, CYCS, TIMP1, RHOB, AKT2, CSF2RB, CAPN2, ENDOG, CHP1, ENDOD1, CAPN1, WEE1, BIRC2

Column: 12575_2025_286_MOESM1_ESM.pdf-2-MAPK1
Genes (32): OMA1, PSMC6, MAPT, PSMA5, PSMC1, PSMB1, PLEC, PSMB3, MAPK3, PSMA4, PRKCQ, PSMB5, OCLN, PSMC4, PSMC2, PSMA1, PSMB6, PSMA3, PSMB10, PSMB2, PSMA8, PSMA7, PSMB4, PSMB11, PSMB7, PSMC3, PKP1, PSMC5, PSMB9, PSMA2, PSMA6, PSMB8

Column: 12575_2025_286_MOESM1_ESM.pdf-2-PCBP2
Genes (32): PGD, PTGS2, SLC11A2, SLC40A1, NRAS, SLC39A8, PROM2, NOX3, VDAC2, KRAS, HRAS, TFRC, NOX4, PHKG2, DUOX2, SAT1, TP53, PRNP, VDAC3, ZEB1, SLC7A11, PEBP1, SLC1A5, RPL8, SQLE, SLC39A14, SAT2, STEAP3, DUOX1, SLC3A2, NOX5, TF

Column: 12575_2025_286_MOESM1_ESM.pdf-3-Ferroptosis
Genes (16): MAPK3, MAPK1, ATM, TAFAZZIN, ATF3, BAP1, PRKAA2, IDH1, CDO1, TGFBR1, SOCS1, PRKAA1, ACVR1B, MYB, EGFR, TNFAIP3

Column: 12575_2025_286_MOESM1_ESM.pdf-3-Ferroptosis_1
Genes (13): ADAM23, LIFR, MIB1, HMGB1, PTPN6, CPEB1, ANO6, CDKN2A, TRIM26, YY1AP1, YAP1, PTGDR, NDRG1

Column: 12575_2025_286_MOESM1_ESM.pdf-3-Ferroptosis_2
Genes (16): PPARA, KDM3B, AHCY, TFAP2A, PANX2, SIAH2, ARF6, GDF15, PARK7, ABHD12, RNF113A, MTOR, NR5A2, NEDD4, NCOA3, TFAM

Column: 12575_2025_286_MOESM1_ESM.pdf-3-Ferroptosis_3
Genes (17): RARRES2, HELLS, RB1, SLC16A1, PIR, FNDC5, GLRX5, FZD7, BMAL1, USP11, TMBIM4, SESN2, HCAR1, HSPA5, JUN, PLIN2, ZFP36

Column: 12575_2025_286_MOESM1_ESM.pdf-3-Autophagy
Genes (17): ATG13, ATG7, AMBRA1, ACER2, ATG14, ADRA1A, ATG2B, ATG5, ATG2A, ATG101, ATM, ATP13A2, ATF6, ABL1, ADRB2, ABL2, AKT1

Column: 12575_2025_286_MOESM1_ESM.pdf-3-Autophagy_1
Genes (18): FTH1, GBA1, GFAP, GPR137B, FLCN, FOXK1, GPR137, FOXO3, GAPDH, GNAI3, GPSM1, FOXO1, FTL, FZD5, FOXK2, GOLGA2, FYCO1, GATA4

Column: 12575_2025_286_MOESM1_ESM.pdf-3-Autophagy_2
Genes (17): PHB2, OSBPL7, PARK7, PIP4K2A, PIK3CA, NUPR1, PIK3C2A, NPRL2, PIM2, NRBP2, PHF23, PIK3CB, PIK3R2, OPTN, ORMDL3, PINK1, PIK3C3

Column: 12575_2025_286_MOESM1_ESM.pdf-3-Autophagy_3
Genes (14): TMEM150A, TMEM59, TPCN1, TP53INP1, TLK2, TICAM1, TBC1D25, TIGAR, TP53INP2, TFEB, TBK1, TOMM7, TP53, TEX264

Column: 12575_2025_286_MOESM1_ESM.pdf-3-Autophagy_4
Genes (18): DLC1, CTSD, CDKN1B, CCL2, CASP4, CFLAR, CD46, CDKN2A, CAPN2, CXCR4, DIRAS3, CTSB, CX3CL1, CTSL, CASP8, CDKN1A, CHMP2B, CCR2

Column: 12575_2025_286_MOESM1_ESM.pdf-3-Autophagy_5
Genes (17): TP73, VMP1, TMEM74, TNFSF10, RGS19, SPHK1, ST13, RAF1, TUSC1, RELA, RPS6KB1, SAR1A, ULK2, TP63, SPNS1, TM9SF1, RB1

Column: 12575_2025_286_MOESM1_ESM.pdf-3-Necroptosis
Genes (16): ALOX15, TNFRSF1A, GLUD2, GLUD1, BCL2, BAX, TNF, RIPK1, CASP1, PPIA, TRADD, CAPN2, FADD, CAPN1, FTH1, TRAF2

Column: 12575_2025_286_MOESM1_ESM.pdf-4-BECN1
Genes (17): MMD, CYP4F8, CYB5R1, OSBPL9, INTS2, CHP1, CD82, LONP1, BRPF1, ELOVL5, FADS1, PEX12, FBXW7, PTEN, MLLT1, AGPAT3, GPAT4

Column: 12575_2025_286_MOESM1_ESM.pdf-4-EGLN2
Genes (16): PEX10, IFNA2, IFNA5, LIG3, ATF4, IL1B, TSC1, BRD7, PANX1, IFNA1, MTDH, IFNA4, SIRT1, MIOX, CTSB, SLC25A28

Column: 12575_2025_286_MOESM1_ESM.pdf-4-PRDX1
Genes (17): PARP1, HIF1A, USP35, PARP9, AR, PARP8, PARP3, COPZ1, MTF1, PARP2, CHMP5, PARP4, NUPR1, PARP6, HSF1, PLA2G6, CHMP6

Column: 12575_2025_286_MOESM1_ESM.pdf-4-RHEBP1
Genes (7): TMSB4X, IDH2, TYRO3, ECH1, SOX2, TMSB4Y, FURIN

Column: 12575_2025_286_MOESM1_ESM.pdf-4-Unnamed_0
Genes (8): ATP6V1A, ATP6V0E1, ATP6V1D, ATP6V1H, ATP6V0C, ATP6V1E1, ATP6V0B, AUP1

Column: 12575_2025_286_MOESM1_ESM.pdf-4-GSK3A
Genes (17): HSPB1, HDAC6, GSK3B, HMGB1, HUWE1, HSPB8, HTT, HAX1, HSPA8, HIF1A, HTR2B, HMOX1, HTRA2, IFNG, HGF, IFI16, HERC1

Column: 12575_2025_286_MOESM1_ESM.pdf-4-PIP4K2B
Genes (18): PLK3, PRKACA, PRKAA2, PRKAA1, PIP4K2C, PRKAG2, PSAP, PRKAB2, PLEKHF1, PRKAG3, PLK2, PRKAG1, PJVK, PRKD1, POLDIP2, PRKAB1, PRKN, PTPN22

Column: 12575_2025_286_MOESM1_ESM.pdf-4-TPCN2
Genes (18): TRIM38, TRIB3, TRIM14, TRIM65, TRIM5, TSC2, TRIM27, TSC1, TRIM13, TRIM21, TRIM34, TREM2, TRIM22, TRIML1, TRIM8, TRIML2, TRIM6, TRIM68

Column: 12575_2025_286_MOESM1_ESM.pdf-4-DNAJB1
Genes (17): EIF2AK2, EIF2AK3, DNAJB9, EIF4EBP1, FOS, FKBP1A, SUPT20H, EEF2, FAS, FADD, EDEM1, FKBP1B, ERO1A, EGFR, EEF2K, ERBB2, EIF2S1

Column: 12575_2025_286_MOESM1_ESM.pdf-4-ULK3
Genes (7): WDR45, VAMP3, WDR45B, VEGFA, WIPI1, ZFYVE1, VAMP7

Column: 12575_2025_286_MOESM1_ESM.pdf-4-HSP90A
Genes (16): JAK2, IRF9, CAMK2B, FASLG, IL1A, MAPK8, FAS, IL1B, AIFM1, CASP8, XIAP, BID, IFNG, STAT3, CFLAR, TNFSF10

Column: 12575_2025_286_MOESM1_ESM.pdf-5-TTPA
Genes (20): AMN, GSK3B, FAR1, ACADSB, CDCA3, GRIA3, TIMM9, AGPS, POM121L12, SELENOI, LCE2C, LYRM1, MTCH1, PEX6, AEBP2, PEX2, DCAF7, SMAD7, PHF21A, PEX3

Column: 12575_2025_286_MOESM1_ESM.pdf-5-IFNA6
Genes (17): METTL14, IFNA14, IFNA17, TLR4, IFNA7, GJA1, IFNA13, KDM5C, SLC38A1, CCDC6, IFNA21, IFNA16, CARS1, PIEZO1, IFNA8, IFNA10, KDM6B

Column: 12575_2025_286_MOESM1_ESM.pdf-5-PARP10
Genes (17): AKT1S1, CREB5, CDH1, KIF20A, MLST8, SIRT6, PARP16, CREB3, PARP12, CREB1, PDSS2, ETV4, PARP15, PARP11, BEX1, PARP14, FABP4

Column: 12575_2025_286_MOESM1_ESM.pdf-5-BAD
Genes (20): CDC37, BNIP3, CAMKK2, CHMP4B, BNIP3L, CDK5, CAPN1, BCL2L11, BCL2, BMF, BOK, BECN1, CASP3, CASP1, CISD2, CHMP4A, CDK5R1, CAPNS1, C9orf72, BAG3

Column: 12575_2025_286_MOESM1_ESM.pdf-5-IKBKG
Genes (17): KIF25, LACRT, KDM4A, LAMP2, KAT8, IL10RA, LAMP1, LAMP3, KEAP1, KDR, KLHL22, ITPR1, KAT5, IL10, KLHL3, IL4, IRGM

Column: 12575_2025_286_MOESM1_ESM.pdf-5-PYCARD
Genes (19): RRAGA, RIPK2, RHEB, RRAGB, RALB, RNF41, RB1CC1, RNF152, RAB39B, RETREG3, RPTOR, RMC1, RETREG1, RASIP1, ROCK1, RAB7A, RAB8A, QSOX1, RNF5

Column: 12575_2025_286_MOESM1_ESM.pdf-5-TSPO
Genes (21): USP13, ULK1, VPS26A, VPS13D, UFL1, UBQLN1, UBQLN2, VDAC1, VPS35, USP30, USP33, UFM1, VPS13C, UVRAG, VPS26B, UBA5, USP36, UCHL1, USP10, UFC1, UBQLN4

Column: 12575_2025_286_MOESM1_ESM.pdf-5-Unnamed_0
Genes (19): HGS, ITGA6, ITGB1, IKBKE, IL24, ATG13, GRID1, ATG14, HDAC1, GRID2, RUBCN, OCA2, GOPC, GAA, ITGB4, IKBKB, RACK1, HSPA5, ITGA3

Column: 12575_2025_286_MOESM1_ESM.pdf-5-TRPM7
Genes (18): PPID, VDAC1, TICAM1, IFNGR1, JAK3, MLKL, TLR4, IFNAR2, TRAF5, RBCK1, TLR3, IFNGR2, RIPK3, IFNB1, JAK1, CYLD, HMGB1, IFNAR1

Column: 12575_2025_286_MOESM1_ESM.pdf-6-MAPK8
Genes (21): SMPD1, SMG9, MDM2, TGFB1, DNAJB6, TOR2A, STING1, HDDC3, POR, IL6, MYCN, IFNG, CGAS, DLD, SNCA, PRKCA, MDM4, WWTR1, SIRT3, PAQR3, MICU1

Column: 12575_2025_286_MOESM1_ESM.pdf-6-MUC1
Genes (19): BRD4, CISD2, STAT3, PML, SRC, RPTOR, CA9, TP63, LAMP2, RRM2, PIK3CA, SCD, NR4A1, PRDX6, SQSTM1, ISCU, CDKN1A, GCH1, FH

Column: 12575_2025_286_MOESM1_ESM.pdf-6-MEG8
Genes (16): EZH2, CAV1, CDC25A, KDM4A, SRSF9, MEF2C, RBMS1, CAMKK2, LCN2, PEDS1, DHODH, MPC1, NF2, VCP, MGST1, TRIB2

Column: 12575_2025_286_MOESM1_ESM.pdf-6-CLEC16A
Genes (24): EEF1A2, CSNK2A2, CPTP, DRAM2, DAPL1, DCN, DEPP1, DHRSX, DAPK2, DDIT3, DAPK3, DDRGK1, EEF1A1, CLU, DNM1L, DRAM1, CTSA, DAP, EIF2AK4, DEPDC5, EIF4G1, CLN3, DAPK1, CTTN

Column: 12575_2025_286_MOESM1_ESM.pdf-6-Unnamed_0
Genes (19): MET, MAPT, MAPK15, MFSD8, LZTS1, MAP3K7, MEFV, LRRK2, MAPK3, LARP1, MCL1, MFN2, LEP, LRSAM1, LEPR, LGALS8, MID2, MLST8, MAPK8

Column: 12575_2025_286_MOESM1_ESM.pdf-6-RRAGC
Genes (24): SLC38A9, SNX5, SMCR8, SESN1, RUBCN, SPTLC1, SNX6, SH3GLB1, SIRT2, SCOC, SCFD1, SEC22B, SNX32, SMG1, SESN3, MTCL3, MTCL2, RUFY4, SESN2, SIRT1, SH3BP4, SNCA, RRAGD, SNRNP70

Column: 12575_2025_286_MOESM1_ESM.pdf-6-WAC
Genes (23): ATG10, ATG4B, ARSB, WDFY3, ARNT, WDR41, ATG16L1, WDR6, APOL1, ATF4, ATG12, WDR24, ATG4A, ATG4C, ATG16L2, ZKSCAN3, ARSA, WDR81, WIPI2, ZC3H12A, ATG4D, WASHC1, ATG3

Column: 12575_2025_286_MOESM1_ESM.pdf-6-KIF5B
Genes (23): MYC, NFE2L2, NRG3, MAPK1, NAF1, NKX2-3, MAP2K7, PRKN, P4HB, NCKAP1, NRG1, MTMR14, KLHL24, MBTPS2, PARP1, MAPK9, NLRC4, NBR1, NRG2, NAMPT, NFKB1, PEA15, PELP1

Column: 12575_2025_286_MOESM1_ESM.pdf-6-TYK2
Genes (22): IL33, STAT6, STAT2, NLRP3, FTL, CHMP2A, STAT5A, CHMP2B, RNF31, STAT1, STAT5B, PYCARD, CHMP6, SMPD1, STAT4, CHMP1A, VPS4A, CHMP4A, ZBP1, CHMP5, CHMP4B, TNFAIP3

Column: 12575_2025_286_MOESM1_ESM.pdf-7-EIF4G2
Genes (14): EPM2A, ERCC4, EXOC7, FEZ2, ERN1, ELAPOR1, FEZ1, EXOC1, FBXO7, FBXW7, EXOC4, EP300, FBXL2, EXOC8

Column: 12575_2025_286_MOESM1_ESM.pdf-7-MT3
Genes (14): MTCL1, MTMR9, MTMR3, NPC1, MTOR, MTDH, NOD2, MTMR4, NEDD4, NLRP6, MTM1, NOD1, MTMR8, NCOA4

Column: 12575_2025_286_MOESM1_ESM.pdf-7-SPTLC2
Genes (19): STAT3, STK11, SVIP, GGA3, SYNPO2, GCC2, SUPT5H, SQSTM1, GGA2, SREBF1, TAB3, TAB2, SREBF2, GLA, TBC1D14, GGA1, STBD1, STING1, STUB1

Column: 12575_2025_286_MOESM1_ESM.pdf-7-Unnamed_2
Genes (5): IKBKG, IKBKB, CA9, CHUK, NFKB1

Column: 12575_2025_286_MOESM1_ESM.pdf-7-SQSTM1
Genes (16): DNM1L, PLA2G4A, FAF1, PGAM5, SPATA2, VDAC2, VDAC3, SHARPIN, TLR2, CHMP7, CYBB, BIRC3, BIRC2, USP21, EIF2AK2, PADI4

Column: 12575_2025_286_MOESM1_ESM.pdf-8-CAMK2D
Genes (19): PLA2G4E, PLA2G4F, CAMK2B, PLA2G4B, PYGM, MAPK8, PLA2G4C, GLUL, PYGB, SLC25A5, MAPK9, CAMK2G, PLA2G4A, SLC25A4, PYGL, PLA2G4D, SLC25A31, SLC25A6, MAPK10

Column: 12575_2025_286_MOESM1_ESM.pdf-8-FDX1
Genes (12): MTF1, DBT, DLD, DLAT, DLST, LIPT2, PDHB, LIPT1, LIAS, GLS, GCSH, PDHA1

Column: 12575_2025_286_MOESM1_ESM.pdf-8-CDH1
Genes (7): UVRAG, RNF146, CYBB, RUBCN, MYH14, CTNNA1, RHOA

Column: 12575_2025_286_MOESM1_ESM.pdf-8-AGA
Genes (20): AP1S1, AP1S3, AP3S1, AP1S2, AP3B2, AP4B1, AP3D1, AP3M1, AP3M2, AP1M1, AP4S1, AP4M1, AP3B1, ARL8B, ARF1, AP1M2, AP1G1, AP1B1, AP4E1, AP3S2

Column: 12575_2025_286_MOESM1_ESM.pdf-8-GLB1
Genes (20): IL4, GNPTAB, IL13RA2, IDS, HMOX1, GNPTG, IDUA, HPS6, HEXA, IGF2R, GUSB, HYAL1, HEXB, HSPA8, GNS, HGSNAT, HDAC6, HGS, GM2A, IL13

Column: 12575_2025_286_MOESM1_ESM.pdf-8-STXBP1
Genes (15): TCIRG1, ZFYVE16, SUMF1, VAMP8, SYTL4, TMEM106B, VAMP7, TPP1, UNC13D, VPS4A, VPS33A, STXBP2, SYK, VPS33B, TFEB

Column: 12575_2025_286_MOESM1_ESM.pdf-9-CHMP3
Genes (31): H2AC20, IFNA4, IFNA21, H2AC1, IFNA17, TICAM1, IFNB1, IFNA10, H2AX, VPS4B, IFNA13, IFNA7, CHMP3, IFNA1, CHMP1B, H2AC12, H2AC25, IFNA2, FAS, HSP90AB1, H2AB3, IFNA6, CHMP1A, IFNA5, FASLG, IFNA8, VPS4A, IFNA14, TICAM2, HSP90AA1, IFNA16

Column: 12575_2025_286_MOESM1_ESM.pdf-9-ARSA
Genes (31): BLOC1S2, ATP6V0A4, ATP6V0C, CD68, CD164, FERRY3, BLK, BORCS6, BTK, ATP6V0A1, CLNK, ATP6AP1, ATP13A2, ATP6V0B, ARSB, ATP6V0D1, CLN3, CD84, ARSG, ATP6V0A2, CHGA, BLOC1S1, ATP6V0D2, ATP10B, CBL, BORCS5, ASAH1, ATP6V1H, CD300A, CD63, CLN5
